Paper: PMC12683318
Gene lists read by software from the paper's tables and supplementary files (Rummagene). Names were converted to human gene symbols, whatever the organism studied; row order is not kept.

Column: IUB-77-0.nxml-TABLE_1-Gene_abbreviation
Genes (9): HDAC8, DNMT3A, HDAC2, CAT, GAPDH, DNMT1, SOD1, HDAC1, ACTB
